Paper: PMC12612240
Source: Rummagene, which extracts columns of genes from supplementary tables. Genes are given as human symbols even where the study used another organism, and not in the table's order.

Column: 41467_2025_64886_MOESM3_ESM.pdf-0-Reference
Genes (7): RPS23, RPS18, RPS25, RPS24, RPS19, RPS21, RPS20

Column: 41467_2025_64886_MOESM3_ESM.pdf-18-Reference
Genes (9): RPS26, RPS23, RPS20, RPS19, RPS24, RPS18, RPS27, RPS21, RPS25
